Paper: PMC8417245
Gene lists read by software from the paper's tables and supplementary files (Rummagene). Names were converted to human gene symbols, whatever the organism studied; row order is not kept.

Column: fcell-09-689533.nxml--Official_symbol
Caption: MCC score > 5, using the cytoHubba plugin of Cytoscape software. As shown in **Table 4**  Hub genes selected by Maximal Clique Centrality (MCC) scoreFN1CTGFSPP1CCL2POSTNLGALS3THBS2PECAM1COL4A2TGF-β1
Genes (9): CCL2, CCN2, COL4A2, FN1, LGALS3, PECAM1, POSTN, SPP1, THBS2
